Gene lists read by software from the paper's tables and supplementary files (Rummagene). Names were converted to human gene symbols, whatever the organism studied; row order is not kept.

Genes (146): PIM1 RDH11 RBBP6 S1PR1 COL12A1 TKT NFIL3 ITPRIP BCAT2 PLA2R1 P4HA2 ALB IRS1 PPARGC1A TNK1 ZNF365 ARF6 RAB11FIP2 UBE2W UBE2M APP ACOX3 ACTB FMNL3 ACTC1 PLTP KDM2A MYPN HEATR1 TMSB4X JAG1 RBM24 PLK2 JUNB FLNA TXNIP KLF4 EGR1 MET ALDH3A2 PLS3 EFEMP2 NTM GBF1 JUND FHL3 IVNS1ABP MMP2 GJA1 NUAK1 UBE2J2 ARHGEF2 ARRDC3 COL1A2 FNDC5 SULF1 TGFBR2 DACT1 PDCD4 MYO1D OTUD1 RAB11FIP1 CDC42EP3 ACACA COL1A1 ENC1 MDN1 DCN SRF PIKFYVE AMPD3 IGFBP3 MYF5 ITPRID2 ACBD3 EMILIN1 PKP1 AHR FLOT2 MXRA5 KLF7 CAPN1 CHMP1B MYL2 MAP1B ZC3H4 PCF11 COL3A1 THBS1 CHD3 CCNL1 PLOD1 SIX1 CTNNB1 HMGN2 INHBA GOLM2 COL5A1 KIF2A CYCS AMIGO2 RIN2 TMEM41B GAS1 COL8A1 FOXP1 TCF12 FOS CCAR1 CDKN2B ID2 ITGA4 ENDOD1 ZFP36L2 ITGA7 CNKSR3 MEX3C MEPCE ATF4 YTHDF1 ARNT2 GSN RAPH1 MYBPC1 FILIP1 LRPPRC SEPTIN11 FBLN1 KDM3B FOSB PPP1R10 PTRH2 FST FLNB PTP4A2 BHLHE40 NOTCH2 FN1 EDC4 ATF3 ATP6V1G1 ATG14 ERBB3 MAFG SPEG VARS1
Column: 13073_2022_1036_MOESM10_ESM.xlsx-Muscle_ROSI-Gene

Genes (76): INHBB VEGFB METAP2 UBE3C MAP2K7 KDM4B TSC22D1 PDGFC ABTB1 DCUN1D4 RPS6KB1 CSF1 DTX1 CEP68 LPL ABLIM3 SLC33A1 DCAF16 PIGC HP SEC31A DGAT2 PDE3A FGFR2 COL4A2 IL1RN HMGB1 TET1 SRSF4 ANXA5 SF3A2 KCNJ15 CPED1 RYBP CDKN2C SLC2A2 RBP4 SH3PXD2B COBLL1 STK38L NUS1 PRMT6 DENND2B NT5DC1 HMG20A GPR180 PCK1 QTRT1 GPAM ARHGEF28 PLTP GAS6 GBF1 TBX2 AP3S2 SULF2 ZC3H12C PLEKHA1 HOMEZ DYM REPS1 AKNA TRIM24 HPN TMEM106B COL5A1 NID1 PNPLA3 NID2 CDKN1A FGFR1 FGFR4 EPC2 DMXL1 SLC19A3 FAM13A
Column: 13073_2022_1036_MOESM11_ESM.xlsx-Additional_file_11-Unnamed_1
Caption: and candidate IR/T2D genes (Fig. 5b, Additional file 1: Fig. S7 and Additional file **11**)  Additional file 11. Protein-protein interactions between known monogenic diabetes/IR genes and uniquely colocalized genes, determined by co-regulation under metabolic perturbations

Genes (63): SNX13 TLCD2 SF3A2 NUS1 ARHGEF28 RYBP ZC3H12C PDGFC GAS6 PLTP PLEKHA1 CSF1 NID2 TET1 TRIM24 SH3PXD2B PCNX1 UBE3C CPED1 IL1RN DMXL1 STK38L FAM13A WASHC2C AP3S2 INHBB ANXA5 VEGFB ABLIM3 HP CYP19A1 IFFO1 SLC22A3 SPTLC3 PIGC TSC22D1 BNC2 TBX2 FGFR1 DCAF16 PCK1 SULF2 FGFR2 TMEM106B KDM4B FGFR4 GPCPD1 PRMT6 PDE3A DYM SLC33A1 CEP68 NT5DC1 CDKN2C KCNJ15 RBP4 GBF1 HMG20A GPR180 DTX1 LPL AKNA KIZ
Column: 13073_2022_1036_MOESM9_ESM.xlsx-PerturbationBySingleColoc-gene
Caption: in relevant metabolic contexts (Fig. 5a, Additional file 1: Fig. S6, and Additional file **9**)  Additional file 9. Effect directions of metabolic perturbations on expression levels of colocalized genes

Genes (64): TET1 NT5DC1 LPL IL1RN WASHC2C CYP19A1 NID2 TRIM24 KDM4B DCAF16 HP RYBP AP3S2 GBF1 SPTLC3 VEGFB BNC2 CPED1 PLTP PCNX1 ANXA5 GPCPD1 PRMT6 PDGFC KIZ DTX1 FAM13A IFFO1 INHBB PLEKHA1 FGFR2 AKNA PCK1 ARHGEF28 GPR180 PDE3A UBE3C TBX2 FGFR4 STK38L TLCD2 TMEM106B HOMEZ DYM DMXL1 SH3PXD2B NUS1 SF3A2 KCNJ15 GAS6 FGFR1 TSC22D1 SULF2 CDKN2C CEP68 PIGC ABLIM3 SLC22A3 SNX13 RBP4 CSF1 SLC33A1 HMG20A ZC3H12C
Column: 13073_2022_1036_MOESM9_ESM.xlsx-PerturbationBySingleColoc-hgnc

Genes (497): DNASE2 KLHDC8B USP37 AGO4 KIZ CHMP3 MAFF PPP1R13B IP6K2 PPIP5K2 LCAT N4BP2L2 SMAD3 INVS SETDB2 OTX1 SNX13 LPIN3 ARPC2 POFUT4 PPFIA3 APOL6 PRELID1 UBE2Z TFEB ZNF668 RPL8 ACSS2 SLC12A4 GCDH TOM1L2 YWHAZ LRRC37A2 GNMT SLC35F5 CEP250 CCDC97 ATP6V1E1 PRUNE1 MARK3 C8orf58 NFATC3 XRCC3 RPP25 PPP1R3A BID BAG5 NTHL1 TRMT61A ANXA5 SLC41A1 TOM1 TSC22D1 AHNAK GSTA1 NCKIPSD ZNF652 BIN3 PCNX1 NUDT2 MRPL28 TBX15 APOL5 REV1 PCK1 PRKAR2A NUCKS1 MST1 GPCPD1 NDUFS1 YJEFN3 ARLN WASHC2C MAP3K3 PNKD ZNF646 CBX8 FRK IGHMBP2 FAM234A STX17 AKR1C2 DCXR DMXL1 PRR13 KRTCAP3 CDKN2C SBF2 GFPT1 ZNF408 SPOUT1 TUBG1 SV2A SNN MXD3 TMBIM1 NOTUM INKA1 YARS1 PCNX3 BCAR3 TMEM97 NEK4 NBEAL2 ZBTB7B SLC33A1 RPS11 UBE2L3 SNRPC NCR3LG1 MGAT3 NPEPPS CKB WNT6 TBKBP1 TMEM140 NR1H3 TTC19 RSPO3 CYREN PTGER3 PLA2G15 SELENOM RANBP10 FADS3 NDUFAF3 PTTG1IP CALR INHBB ZC3H12C SEMA3F DPP8 KANSL1 LCMT2 RAC3 OXER1 TAB1 FNBP4 FNDC5 SNU13 YWHAB SACS CRELD1 GBF1 BCL2L13 IFT81 ABCB9 KDM4B TTC39B PLEKHA1 PCDHGA2 FGFR4 PGS1 PSMC3 ZNF703 IFFO1 TGFB1 IGFBP3 CCDC17 ASB13 GAB2 NRBP1 HSD3B7 HSD17B12 VEGFB STX1B NAT14 LLGL1 RBFOX2 CCDC92 PDF STK38L HAUS6 NID2 PLTP CYP19A1 PCCB MSL2 USP1 RETREG3 IMP3 DYNC1I2 SCAMP2 FAM13A ZBED5 CNOT9 WARS1 MEAF6 LPL CMIP SH2B1 TET1 SLC39A13 ADAM10 RNF123 ABHD12 OPRL1 CCDC9B RP1L1 FEN1 ITGA7 HCAR2 ADCY3 AXL COMMD4 RMI1 PNO1 RRN3 PEMT RNF157 CDK5RAP3 INO80D ARPC3 HM13 HINFP NT5DC1 ADAM17 LYZ TMEM106B APEH CPSF4 TPPP3 ACP1 SERGEF KLHL27 RORA CDC42SE1 ANO3 SMPD3 DYM EXOSC10 RAB13 YPEL3 NCOA6 KBTBD2 MLIP CRTC2 SLC25A37 HINT1 MYPOP PIGC CENPV ANKLE2 C1orf216 ACP2 SMCR8 UBE3C MAN2A2 RAC1 MRPS23 SAC3D1 HMG20A IDUA MAP1LC3A PABPC1L GPX1 NFIC MADD NOMO1 GPR180 IRS1 CNPY3 ANK1 PTH1R FGFR2 LRP4 TSSK6 RCCD1 FASN ZBTB35 EVI2A PSRC1 DAGLB PRSS53 SNRPD2 FAM180B SORT1 RFTN2 FAM117B RYBP ZNF594 FADS2 KDM7A LITAF CAMK2G RAPGEF6 RSRC1 DCAF16 SULT1A2 KMT5A CLCN6 KIAA0319L ZNF142 UBE2E3 GLYCTK LONRF1 FAM53C RBMS2 ARHGEF28 TMEM60 PIDD1 MAP6D1 ZNF589 NMRAL1 ASAP3 ARF4 CNTNAP1 SUOX PDGFC PIGV PEAK1 NEIL1 STEAP1 INO80E CRACR2B TMEM258 ZNF75A PLCD4 FUBP1 RALGPS2 SETD1A CEP68 ACADVL HMOX2 DR1 TESC MAST2 UTP4 NPC1 DNAJC16 TUFM CDC25A SSC5D WARS2 FARSA VPS37C ALKBH5 SLC25A19 STEAP2 FGFR1 HEMK1 RHOA MAP3K5 DTX1 IL17RD ZNF200 MAP2K5 PNPLA2 NT5DC2 E2F2 ZFP36L2 AP3M1 PDE3A SLC39A1 ADH1B PABPC4 SLC35E2B CD36 SGF29 MAMSTR SNX10 TRIM47 KCNJ15 HCAR3 TBX2 UBN1 ZSWIM7 AKNA ATP6V0D1 FCER1G SF3A2 ACO2 CPNE3 NUS1 NOTCH2 RPS26 PTPN12 MEF2D ZNF263 HMGCR VPS11 PPP3R1 PCYT1A ENTR1 USP38 REEP2 EDEM3 FADS1 DNAH17 CENPW TMEM165 USP35 ZNF517 SEMA3C THUMPD3 CCDC12 MLXIPL IGDCC4 PDS5B MRAS GAS6 PITX1 MFAP2 CAPRIN2 VIRMA MTHFR WDR6 HERC1 LRRC45 GALK1 BLTP3A BAHD1 USP4 RBP4 HP MRPL38 DIPK1A ZNF507 PRRC2C MLLT11 ADORA2B TCAP SPTLC3 ESPL1 PDCD6IP SLC22A3 FBXL20 DGKQ PJA2 NOB1 SULF2 AMT PKD1 AEBP1 BRCA2 MTOR TRIM24 STX4 SH3PXD2B CSF1 SNX17 MTRFR AP3S2 NF1 MAST4 NDUFS2 DDX42 C1QTNF4 RABEP1 RAB29 IVD HDGF BNC2 QRICH1 AAK1 LRRC8A CHLSN TMCC2 PRMT6 ABLIM3 HRC NTAN1 XRN2 TNKS SETD2 TLCD2 FBXL18 FEZ2 CTSB PRICKLE2 HSPA4 CPED1 MARCHF1 GPSM1 GDF11 MMAB CYBRD1 TUT7 ATP5MC1 PPP1CB MED23 OSBPL7 HMGXB4 PEPD ATXN2L ASPSCR1 GGT7 LMOD1 IL1RN CILP2 NTRK2 STK24 FBXL22 SFI1 IPO8 GNL3 AP1S1
Column: 13073_2022_1036_MOESM9_ESM.xlsx-PerturbationByAnyColoc-gene

Genes (497): ZNF668 PIGC ASPSCR1 CPSF4 LPIN3 MARK3 SUOX STK24 PPIP5K2 CKB TBX2 PRUNE1 PIGV PLA2G15 E2F2 ABHD12 TUBG1 ANKLE2 NOB1 GNMT NR1H3 SERGEF CCDC92 IPO8 QRICH1 PPP1R3A NUS1 SPOUT1 SSC5D NMRAL1 RAB29 PDS5B MAST2 ZNF594 VPS37C SLC25A37 PABPC4 MSL2 RMI1 DYNC1I2 PDE3A SV2A GCDH PABPC1L IFFO1 MLLT11 NCR3LG1 MED23 FRK HM13 NUCKS1 SELENOM RP1L1 PGS1 FAM13A ADAM10 CCDC12 WARS2 INVS USP4 TMBIM1 RABEP1 SPTLC3 ACADVL CCDC17 SNX13 CPNE3 UTP4 TRMT61A CYBRD1 GSTA1 PRRC2C KLHL27 BNC2 REV1 MAP2K5 TOM1L2 LYZ RBP4 USP38 HDGF ZNF263 BCAR3 NEK4 STEAP2 WARS1 PDF NOTCH2 MLIP NTHL1 FADS1 FAM53C NOMO1 VEGFB HCAR2 RETREG3 PNO1 SMAD3 SEMA3C ACSS2 MAP6D1 ZNF507 DNASE2 ASB13 BID FAM234A RORA CRELD1 DYM MFAP2 ANO3 FADS3 LRP4 TUFM FNDC5 HRC ANXA5 AXL HMOX2 FAM117B VIRMA MRPL38 NCKIPSD CDC25A RPS26 TFEB CHLSN SBF2 MEF2D PLCD4 DNAH17 ASAP3 TSC22D1 IMP3 FARSA NFATC3 FGFR2 LITAF SH3PXD2B ZBTB35 FGFR1 MEAF6 RPS11 MAFF LCAT CLCN6 KIAA0319L HMG20A IVD IDUA PCNX1 FBXL20 SLC22A3 RNF157 NOTUM CCDC97 AP3M1 PNKD FCER1G MTHFR INO80D MXD3 ARPC2 CDKN2C SLC25A19 AKNA PITX1 C8orf58 ITGA7 ATP6V1E1 SLC33A1 FNBP4 KIZ RFTN2 SNX17 HOMEZ GPCPD1 MRPL28 ADH1B MRPS23 SNRPD2 MAST4 GPX1 NCOA6 IP6K2 RRN3 TAB1 DCAF16 TCAP DTX1 SULF2 AMT DIPK1A SMCR8 TTC19 IGHMBP2 CHMP3 PIDD1 NTAN1 IL1RN ZNF408 MST1 PPP1R13B GLYCTK PRR13 FEZ2 PJA2 CAPRIN2 BCL2L13 PDCD6IP LLGL1 TSSK6 ENTR1 IGDCC4 AP1S1 USP35 ZNF517 CTSB CMIP HINT1 ZFP36L2 NT5DC1 ABLIM3 DPP8 NBEAL2 LMOD1 UBE2Z ZNF200 C1QTNF4 KRTCAP3 SEMA3F PSMC3 HINFP ACO2 FBXL18 GAB2 TMEM165 PRSS53 KCNJ15 NDUFS2 PRELID1 SNN ALKBH5 RAB13 NRBP1 STX17 ZBED5 ARF4 CENPV ACP1 ZBTB7B NAT14 RSRC1 RAC1 TNKS STX1B APOL6 LRRC45 SLC12A4 DNAJC16 CEP250 AEBP1 HSD3B7 RNF123 XRCC3 YJEFN3 FEN1 CENPW COMMD4 ARHGEF28 STX4 SMPD3 TBKBP1 SETDB2 INKA1 PCNX3 POFUT4 SETD2 TGFB1 TPPP3 CDC42SE1 PEMT BRCA2 GBF1 FUBP1 GPSM1 TUT7 THUMPD3 CAMK2G RANBP10 TMCC2 ANK1 CD36 TRIM24 TMEM97 AAK1 GDF11 N4BP2L2 PTH1R SLC41A1 ATP6V0D1 PLTP VPS11 MAP3K5 PPP1CB LRRC8A AP3S2 PEAK1 PCDHGA2 NUDT2 BAG5 NEIL1 CNTNAP1 PTTG1IP OPRL1 CYREN CRACR2B NID2 PSRC1 LONRF1 HAUS6 WDR6 PCYT1A ZNF75A SULT1A2 SH2B1 CEP68 ACP2 HMGXB4 SACS PPFIA3 SNX10 TLCD2 DMXL1 MMAB NT5DC2 PLEKHA1 RAC3 CILP2 NTRK2 INHBB SNRPC SLC39A13 CSF1 TET1 FGFR4 CDK5RAP3 MADD IRS1 ZNF589 ZNF652 CNPY3 PEPD MGAT3 SFI1 RHOA PCCB FBXL22 RSPO3 ADORA2B SAC3D1 ZC3H12C IFT81 MTRFR RYBP RCCD1 HEMK1 PTPN12 PRMT6 CYP19A1 USP37 TMEM140 UBE2L3 IGFBP3 EXOSC10 TBX15 INO80E ATP5MC1 TOM1 SNU13 CRTC2 UBE2E3 SF3A2 OXER1 OTX1 APEH CCDC9B TMEM258 PRKAR2A BIN3 DGKQ FASN DCXR FADS2 EVI2A ADAM17 HCAR3 TRIM47 GGT7 NFIC GPR180 SLC35F5 GFPT1 REEP2 USP1 MLXIPL STEAP1 LPL FAM180B HSD17B12 PDGFC ARLN LCMT2 BLTP3A WASHC2C CNOT9 PTGER3 PCK1 RPP25 RALGPS2 ZSWIM7 KBTBD2 DAGLB APOL5 SETD1A SORT1 PNPLA2 DDX42 AHNAK KDM7A PRICKLE2 EDEM3 GALK1 MTOR OSBPL7 NF1 ATXN2L UBN1 NDUFS1 TMEM106B SGF29 SCAMP2 PPP3R1 WNT6 ESPL1 KANSL1 HSPA4 RBFOX2 HERC1 RBMS2 BAHD1 MAP1LC3A YWHAZ NPEPPS GNL3 NDUFAF3 YARS1 MRAS ZNF646 SLC35E2B YWHAB C1orf216 TESC HP HMGCR ZNF703 KMT5A LRRC37A2 DR1 CPED1 PKD1 KDM4B AKR1C2 NPC1 ARPC3 MAP3K3 SLC39A1 RAPGEF6 CALR TMEM60 MAMSTR XRN2 CBX8 YPEL3 MAN2A2 STK38L TTC39B ABCB9 RPL8 ADCY3 GAS6 ZNF142 UBE3C KLHDC8B MYPOP AGO4 IL17RD
Column: 13073_2022_1036_MOESM9_ESM.xlsx-PerturbationByAnyColoc-hgnc

Genes (151): GBE1 ABTB1 SLC38A9 CMIP MAST4 HNRNPK ZBTB20 TUT7 ANK1 ABO COBLL1 REPS1 ZBTB16 COPS7B MTFR1L ZNF708 INVS DYM EDEM3 SLC19A3 ANXA5 DENND2B PMPCA PKP4 RERE PRUNE2 MASP2 CCNL1 FARP1 TRIP12 NUCB2 ELP3 BLOC1S2 YME1L1 WASHC3 MLIP CBX7 PGS1 MAP2K3 PSMD6 DOCK7 LILRB2 PCM1 NUP133 DSTN CCDC188 SCAMP3 ANTXR2 SLC67A1 WFS1 BCL2L13 RAB2A CDKN1A PTP4A1 DYNC1I2 SLC35G2 ZFPM2 DAGLB PABPC4 YWHAB SLC2A2 SRSF4 MEF2D ERI1 SGCG PNPLA3 FXR1 USP38 GALT PES1 CASP8 SUGP1 PCYT1A GIPR ITGB6 USP35 G6PC2 SPG7 PCSK6 HDHD5 TCEA2 STAT4 APIP THUMPD3 CCDC32 MICOS10 PPIA SLC33A1 DCUN1D4 HPGDS DGAT2 TMEM165 ART3 GSTA1 METAP2 MRPS30 COL5A1 QTRT1 AXL ASPSCR1 ADGRB2 MED23 SERGEF LYZ SCARB1 TBC1D31 HMGB1 CTRB2 DPY19L3 TMEM106B ZBTB7A MAP2K7 TCEA3 CDADC1 SNX10 MTHFR LIPC PLEKHA1 SULF2 USP14 COX16 HERC5 RCN1 EPC2 CEP120 TCAIM CPED1 AP3S2 NID1 L3MBTL3 HINT1 FKBP9 BTD ENTPD6 GTF3A PIGC USP3 COL4A2 MXD3 FCGRT CIITA GPAM HPN GRSF1 TMEM126A HSD17B12 AAAS SEC31A TSNARE1 RALY STK38L
Column: 13073_2022_1036_MOESM5_ESM.xlsx-Additional_file_5-Unnamed_11
Caption: Previous work has used tissue specificity to inform tissues of action for causal genes [**5**]  Additional file 5. Categorization of loci based on number of candidate and colocalized genes, tissue specificity, and most relevant colocalized traits

Genes (99): PKD1 SKA2 SLC33A1 ASPSCR1 PGS1 TCEA3 VPS11 PLEKHA1 CMIP DDB2 CEP68 ANXA5 PPIP5K2 DLAT FADS2 MAFF NF1 SNX10 THUMPD3 ZNF708 AP3S2 IDUA NUCB2 WASHC3 ITGB6 CDADC1 ZBTB20 INVS PABPC4 RAB2A GSTA1 TMEM126A MLXIPL L3MBTL3 TMEM106B STK38L DNALI1 BCL2L13 DAGLB ADH5 DYM HSD17B12 MXD3 PCYT1A USP35 DYNC1I2 MED23 MEF2D GPR146 LILRB2 NFU1 PIGC TCAIM FIGNL1 ANK1 MARK3 TUT7 COX16 EDEM3 CPED1 LIPC PRMT7 RMDN1 UQCC1 SULF2 WFS1 AXL WARS1 USP14 PTTG1IP AKTIP ABO TAL1 MTHFR FEZ2 USP38 CNIH4 CCDC32 MAMSTR SCARB1 NDUFS2 MLIP ATG7 CDC42SE1 FAM114A2 UBE2D3 SERGEF LYZ YWHAB PRKAG1 PGAP3 TMEM165 MAST4 PTGER3 HINT1 SAC3D1 COX4I2 SLC38A9 CASP8
Column: 13073_2022_1036_MOESM5_ESM.xlsx-Additional_file_5-Unnamed_13

Genes (818): GNMT LYZ ABCB9 NRBP1 DNAH17 PEX7 ADAM17 POLDIP2 ATG7 SKA2 BMERB1 SAXO1 PGAP6 RSRC1 RASA4B CSTPP1 LRRC36 SCRT1 SMPD3 FLACC1 RALGPS2 EML3 USP35 VPS29 ZNF75A GLYCTK RAB13 LRRC8A TMEM165 TUBG2 FGFR1 PGS1 GSTA1 MYO5C IL17RD FADS2 HSD17B12 MTOR APEH ADCY5 PDF ZNF142 H2AZ2 SV2A AKNA GGNBP2 TCTA BID PEX6 PDE3A MRPS7 EIF3C KANSL1 RHOA OGFOD2 ANKDD1B FIGNL1 CD79B SAC3D1 EDEM3 UBE2D3 FUBP1 ADK SLC25A37 MAP6D1 SIRPB2 CHLSN FAM180B TLCD3B BMP8A HSD17B1 PTPN12 DCAF16 SH3YL1 IVD INCA1 TRIM24 WARS1 PCK1 HDDC3 CNIH4 N4BP2L2 CD164 NT5DC2 LPIN3 MRPL21 IMP3 KIZ SMAD3 GIMAP7 ASAH1 KCTD19 CRISPLD1 ZNF34 PARD6A MEF2D MYO19 SH3PXD2B RMDN1 FUT2 COMMD4 FADS1 PRMT7 VMA12 CRACR2B TCAP MSR1 CLCN6 TEX264 CYP19A1 MRPL38 CILP2 RAPSN HINFP DNASE2 CNPY3 HMG20A LCAT WASHC3 FNBP4 RANBP17 PPP3R1 NCKIPSD GDI2 UQCC1 KLF14 RORA FAM117B MARK3 TRIM47 PIGW PPP1R13B ATP5MF ADCY3 HCAR3 AS3MT NDUFS1 DOC2A HP NUCB2 GALK1 FEZ2 TOM1 TLCD2 UBAP2 SLC39A13 MAST4 CCDC116 PCNX3 SLC35F5 BNC2 HMBS EXOSC10 TTC19 AAGAB REEP2 L3MBTL3 ZNHIT3 ZNF507 CARF CDK5RAP3 TIGD7 SORT1 NPEPPS HMGXB4 PLA2G15 ENTR1 UGT2B17 MAP3K3 RRN3 USP14 WNT6 EVI2A C3orf18 PRSS3 UBA7 PRICKLE2 KLHDC8B CBX1 ZNF263 SLC39A1 DPP8 RPAP1 INHBB GPR180 CYP2D7 AKTIP APOL6 IL1RN LBHD1 ASPSCR1 PDIA2 PTCD1 CDC25A UBE2Z RMI1 TMEM258 GNGT2 PTH1R PRELID1 UTP4 NUDT2 ECE2 CRTC2 MAMSTR STX1B POFUT4 NFU1 SARM1 RYBP ZBTB35 RPS26 NDUFAF6 ZNF408 SNUPN PEAK1 AOC1 AGAP5 FEN1 MAP1LC3A SSC5D C11orf52 ZBTB20 HMGCR CPNE3 TRMT61A ITIH4 AHNAK SPDYE2 IP6K2 INO80E QRICH1 MRPS23 PSMC3 TMCC2 RAB24 ERI1 P4HTM ANAPC7 ACO2 ASB13 UBN1 HEY2 CCDC134 C8orf58 MXD3 LOC400499 SPDYE5 RAC3 EEF1G PTPRJ STEAP1 PPP1R3A KLHL27 MLIP MST1R CDKN2C NSFL1C CWH43 FAM114A2 DPYSL4 NUP88 DDB2 ADAM10 STX17 IFT38 ROM1 APOL5 SLC25A19 PTPN23 MMP16 UQCC3 FBXL22 LCMT2 SETD1A METTL25B TPPP3 PKD1 HAUS8 BAG5 PCSK1 ACSS2 EMILIN3 LAT TCEA3 CBX3 NEIL1 SNRPD2 EMILIN2 NRN1 ACADVL PTGER3 TET1 ZNF668 DHRS11 HRC YWHAB DIAPH3 DCK SUOX TEX9 SETDB2 ZSWIM7 CEP68 TMEM106B DTX1 DIPK1A TOM1L2 ABO MCM6 STK24 THADA CPNE4 CRHR1 TNN CCDC17 FASN RNF157 IER3IP1 PPM1M ZNF703 UBE2E3 ADORA2B RAPGEF6 FAM53C PLTP IRS1 PABPC1L RNASEK SCAMP2 ARLN CROCC CNTNAP1 LITAF MAN2A2 PDCD6IP POM121C INVS RBMS2 DARS2 ATP5MC1 RHOF DAGLB NEK4 RPS11 IGFBP3 ABHD12 TUT7 ANXA5 TMEM60 IGHMBP2 VPS37C DR1 ASAP3 ARL6IP4 PRKAR2A HDGF CDK11B SNX15 MAST2 GPX1 PITX1 WDR91 ACP2 AXL FBXL18 STEAP2 ARL17A SKOR1 CDIP1 CASP8 CTSW ANK1 REV1 SYCE2 CKB MTRFR CCDC57 SLC33A1 KYAT1 TBKBP1 NUP160 ARG1 WARS2 PPP1CB SOX7 SNX10 NUS1 CEP250 PRKAG1 PEMT ARHGAP19 SPTLC3 ATP13A2 SLC35E2B NBEAL2 BARX1 PLCD4 ZNF251 FNDC5 ADH1B ABLIM3 MAP3K5 RABEP1 BHMT SMCR8 E2F2 HMOX2 TM4SF19 TMEM132C RPP25 FBXL20 AP3S2 PRMT6 RETREG3 ZC3H12C CALR SHMT1 LONRF1 C1QTNF4 PM20D1 NFIC NOTCH2 ENDOG SIX3 LRRC37A2 BLTP3A KRTCAP3 CNOT9 TTC39B EEF1B2 CTSB CELSR3 SPOUT1 CENPW BAHD1 CCDC9B HSD3B7 HOMEZ SLC38A9 INKA1 FRS3 ERICH3 PRRT3 NMRAL1 NFATC3 CSF1 SLC12A8 GRIK2 TESC XRN2 FRK BRCA2 RBFOX2 DGKQ TMEM126A SNX13 HCAR2 NDST2 GPSM1 HAUS6 NOB1 ADAMTS8 HSPA4 SLC22A3 CHID1 ITGB6 NOMO1 ARHGDIG MSL2 TMED5 GCDH ASB16 SF3A2 VKORC1 CCDC12 TUFM AP3M1 TSNAXIP1 NPIPB9 SYNJ2BP DDX42 VEGFB OPRL1 CCNE2 MAFF RGS19 PNPLA2 GPCPD1 MADD SEMA3C NDUFS2 DLAT RBP4 RCC1L SLC12A4 STRADA SRGAP3 NTN5 NID2 SCARB1 JAZF1 ZBTB7B L3MBTL2 PRSS53 RPS6KA5 XRCC3 PPM1G GSTA2 TMEM97 TSSK6 PDGFC MTHFR USP37 PDE8B PCYT1A CD36 WFS1 GBF1 TBX2 PRIM1 RSPO3 TNKS NME9 NCOA6 COX16 IFT81 CCDC32 MGAT3 SNF8 ALG10B TMEM140 TCAIM NTHL1 PDS5B IPO8 YJEFN3 AEBP1 AP1S1 STIMATE MRAS CWF19L1 OXER1 PIGL LRP4 PCNX1 FNBP1L KIAA0319L DEFB134 SLC35G5 TRIM2 ALKBH5 ATP6V1E1 TSPAN8 RFTN2 UBE2L3 SNX17 FCER1G PSRC1 ITGA7 LYSMD1 ZNF664 GFPT1 GP1BA MIF4GD PRR13 UBE3C GGT7 SNU13 IHO1 PABPC4 SLC41A1 NICN1 ESPL1 IFFO1 TESMIN RAD9B BCAR3 DCAKD CCDC92 NUP85 MAN2C1 MLLT11 DESI1 GNL3 CAMK2G PIGC CMIP SRGAP2 THUMPD3 ZNF646 NTAN1 RCCD1 SH2B1 SULT1A2 CENPO CEP15 ZNF589 YARS1 USP38 FAM13A RAC1 DALRD3 COLEC11 ATP6V0D1 FADS3 CYBRD1 TGFB1 LMOD1 IDUA SNN NF1 BIN3 ZBED5 BSN USP48 GPN1 JMJD7 RGS11 HPD KDM7A C1orf54 DEFB124 ZNF200 IQCH PNKD SCAP ARHGEF28 OTX1 HEMK1 IL27 FIBP PPIP5K2 CYREN TAB1 LILRB2 ADH5 PTTG1IP SELENOM ARPC2 PRUNE1 RANBP10 CAPRIN2 UBXN4 DISP2 LRRC45 WDR6 USP1 NKX6-3 MARCHF1 TSC22D1 MEAF6 ZFP36L2 NPC1 PNMT ARL3 AKR1C2 CDC42SE1 PNO1 PPFIA3 ARPC3 PLEKHA1 TBX15 RAB29 MYPOP TEX14 ARIH2 GAB2 NOTUM KAT8 RMC1 ANKLE2 PIGV SCX ARF4 KCNJ15 RTN1 CETP COX4I2 IGDCC4 BCL2L13 STK38L MST1 SERGEF SLIT1 SFI1 AFF3 TTLL6 LIPC GMPPB LPL GAS6 ACP1 MPHOSPH9 INO80D KLF1 HINT1 C1orf216 PCCB RFT1 MFAP2 EVI5 PJA2 TSHZ2 PARPBP SNRPC TP53BP2 NCR3LG1 HM13 MED23 GRM2 DCXR VIRMA PLA2G4B SULT1A1 LLGL1 SACS GPR146 CENPV MSANTD1 PCDHGA2 PAM16 WASHC2C PGAP3 STX4 MMAB SULF2 NAT14 RP1L1 CDADC1 IKZF4 NR1H3 CISD2 NDUFAF3 MLXIPL USP4 NT5DC1 EFCAB13 DMXL1 PACRG AMT FAM219B TAL1 GIN1 SLC19A1 ZNF594 DNALI1 ELP6 PCDH17 FGFR2 SETD2 MTCH2 KBTBD2 DNAJC16 CHMP3 NPIPA2 RAD9A VPS11 ALLC NUCKS1 HOXC12 AGO4 SEMA3F DYM FAM234A CCDC171 OSBPL7 ATXN2L CPED1 RPS6KB1 OGFOD1 CCAR2 LTK MRPL28 AAK1 IAH1 RPL8 HERC1 PIDD1 CRELD1 ANO3 SBF2 RNF123 RBM6 EFCAB5 YWHAZ CELSR2 PEPD TUBG1 QNG1 RUFY3 COMMD10 FGFR4 FARSA SHTN1 CCDC97 GDF11 TH TMBIM1 ZNF517 KDM4B ALG10 PRRC2C ZNF652 CBX8 CCDC18 SLC5A12 CPSF4 TFEB SGF29 RAB2A DNAAF10 KMT5A YPEL3 MAP2K5 GKAP1 DYNC1I2 NTRK2
Column: 13073_2022_1036_MOESM8_ESM.xlsx-Additional_file_8-Additional_file_8_Directional_effects_of_gene_expression_on_GWAS_traits_for_all_colocalized_gene_eQTL_tissue_GWAS_trait_combinations
Caption: of HDL, and vice-versa (Fig. 4b, Additional file 1: Fig. S5, and Additional file **8**)  Additional file 8. Directional effects of gene expression on GWAS traits for all colocalized gene / eQTL tissue / GWAS trait combinations. (XLSX 2807 kb)

Genes (36): ISCU WBP2 ANG DLST PEX16 FBXW4 WDR45 VPS51 CDIPT CAST OXA1L MAF1 SNTA1 PINK1 OTUD5 PKN1 MCM5 RAB4A EIF4EBP3 MRPL10 CDC34 SAT2 IL17RC ADH5 HAUS8 UCK1 ARFGAP2 H2AJ SEC22C CYB5R1 NUDT16L1 NELFB BCKDHA KLHDC3 PMPCB CTDSP1
Column: 13073_2022_1036_MOESM7_ESM.xlsx-Adipose_S_brown4-geneID
Caption: from GTEx using weighted gene co-expression network analysis [39, 55] (Additional files 6 and **7**)  Additional file 7. GTEx-inferred WGCNA modules associated with uniquely colocalized genes, along with gene set enrichment tests for these modules

Genes (30): HDAC5 TPCN1 BCL2L11 GFRA1 WDR19 ANGPT4 TARS3 IGF1R DYRK1B EZH1 GEMIN4 CAB39L MCM7 SLC25A29 SAP30L DYNC2H1 OSBPL9 PPM1K SH3D19 DCLRE1C KCTD6 JADE2 ULK1 HOXC9 TSPAN8 NDRG2 FOXO4 FOXP2 PPM1L CALCOCO1
Column: 13073_2022_1036_MOESM7_ESM.xlsx-Adipose_S_lightsteelblue1-geneID

Genes (27): ADA MMP10 NPY2R NOX5 RORB SLITRK4 RXFP2 CORIN RPS4Y1 CHST4 B3GLCT SYTL5 KCNIP3 NLGN4Y TFF2 TMSB4Y GPR88 PCSK6 EIF1AY SRY DPEP1 RSPO1 DDX3Y TBL1Y ZBED1 MMP3 TAT
Column: 13073_2022_1036_MOESM7_ESM.xlsx-Adipose_S_yellowgreen-geneID

Genes (24): NCSTN INTS14 TCTN3 PIGC L3MBTL2 DHDDS FANCF MED18 MPV17L2 ACP2 SEC22A NSDHL ASB13 COG8 LCMT2 WDR35 LZTFL1 EEF1E1 MTX1 GEMIN6 GLI4 ALG1 SLC39A9 ELMOD2
Column: 13073_2022_1036_MOESM7_ESM.xlsx-Muscle_mediumpurple3-geneID

Genes (30): MMUT PIGN PMPCB TAF9B DPH6 SCFD1 NUP37 KIFAP3 ACP1 MBTPS2 SKIC8 AASDHPPT TRAPPC11 REPS1 PNPO NLK AIMP1 PEX1 DBT KLHL20 CDK5RAP1 XPA ATP6V1G1 POLR2K MED4 KYAT3 SLC35A3 ANAPC10 RRM1 PLRG1
Column: 13073_2022_1036_MOESM7_ESM.xlsx-Muscle_yellowgreen-geneID

Genes (18): GPR27 HMGN1 EIF1AY NALCN UTY TBL1Y SMYD2 NLGN4Y RPS4Y1 TMSB4Y CD99 PCTP PTPN20 DDX3Y PCSK6 MVB12B CKMT2 TRNT1
Column: 13073_2022_1036_MOESM7_ESM.xlsx-Pancreas_darkorange2-geneID

Genes (25): NAT9 PCGF3 HAUS7 GPCPD1 PRDM15 P2RY11 PELP1 SRSF2 MTHFD2L DDX5 TENT4A SFPQ BEST1 ATAD3B LARGE2 KCTD15 USP15 PHKG1 ADPGK IFT43 MTMR9 EPN2 MYBBP1A UBE2G2 BNIP2
Column: 13073_2022_1036_MOESM7_ESM.xlsx-Pancreas_skyblue3-geneID

Genes (61): ST6GALNAC6 LEMD2 EXOSC8 DGAT1 DNAL4 PTPRU SPATA2L SLC2A14 ACD MAN1B1 ATG9A LTB4R2 NINJ1 DPF2 NUDT18 DEAF1 CRTC2 PHLDB3 ILKAP PKN1 DVL1 PRMT7 ABCC6 SBF1 SLC25A28 RFNG ARF5 TUBB8 MRI1 KIRREL2 TIAL1 C1orf56 SCRIB UPF3B TAB1 POLL HMGCL MTA1 STUB1 UCN SLC12A4 DGKQ GIT1 UCK1 APBA3 PHF1 SMOX KLHDC3 DHRS3 PPP1R12C CTU1 OSBPL5 POLRMT HDAC11 NT5C3B EIF4EBP3 GTF3C5 BOK PTDSS2 TAF11 ATG4D
Column: 13073_2022_1036_MOESM7_ESM.xlsx-Pancreas_violet-geneID

Paper: PMC8925074 (part 11 of 11)
